Gene lists read by software from the paper's tables and supplementary files (Rummagene). Names were converted to human gene symbols, whatever the organism studied; row order is not kept.

Genes (8): ATL1, DDR2, DHX16, EIF3E, EPDR1, MMP14, PTK2, WNT2
Column: EOR-23-0056.nxml-Table_1-Gene_nearest_gene

Paper: PMC11370717
